Paper: PMC10733583
Source: Rummagene, which extracts columns of genes from supplementary tables. Genes are given as human symbols even where the study used another organism, and not in the table's order.

Column: JI_2300419_Supplemental_2.xls-Sex_subset_analysis_TPM-Unnamed_0
Caption: values (available as log2, log10, or decimal) for each time point are available in **Supplemental Tables I**  Click here for additional data file
Genes (481): SLCO2A1 APBB3 COL9A2 CYBB N4BP1 GADD45G IL12A RHBDL3 P2RY2 TRPM6 APOBEC3F ARL15 DCLK3 TGFBI EGR4 NEB S100A11 FHL1 SVIL KDM1B ZNF57 MDK PDGFB GLIPR2 DNPEP TLN2 KRT2 RBCK1 PDGFRL ASXL3 LDLR ADGRF5 ZXDA CSPG5 WNT2B SGTB NCR3LG1 COL14A1 LY75 ARFRP1 ABHD17C MALL KIF12 ENPP6 RASGEF1B CR1L RASSF5 COL4A2 PTPRG LLGL2 SLC52A3 SOBP SOX5 RAB39B TRIM16 SDCBP ARL5A AMPD3 MYD88 CDC42EP3 SPTAN1 IL33R ART3 KLHL21 LACC1 ATP7A CYP27C1 KIRREL2 PTGES ERAP2 TMEM25 AK8 AFF2 CARS1 NAMPT SLC2A9 NCF4 CCDC8 TMEM229B OPHN1 SNAPC4 CCDC87 RHOF SLC9B2 GCSAM CADM1 KCNMB1 RPGR SLC9A1 PCK2 SLC25A45 SLC7A1 MT1A NHERF2 CYS1 WNT5A MOV10 HLA-DPA1 CABYR RASD1 HOXA5 UST PLEKHN1 LYPD5 SEMA5A RAP2A TDRD10 BMPR1B HLA-DQA1 FCGR3A HECW2 STAT1 MAL2 SH2D3A OLFM1 VDR CDKN1A TRPS1 AKR1C3 PDCD4 NYNRIN SYDE2 ANKRD37 ZNF30 OGFR CYP2J2 SERPINI1 PPP1R14A FAM217B FRK GATA6 CCDC163 BTBD3 TRIM24 SMPD2 SIRAL2 SLITRK4 NBN APLF UAP1 CHMP4C STK17B GBP7 ZNF140 UCHL1 CD82 C2CD2 VSIR TICAM1 RAB33A ESCO2 LCP2 GALNT10 RAI14 FBXO32 CCDC85B GLIS2 WARS1 EXOC3L1 DNAAF1 CLCF1 D2HGDH IL1R2 TFEC GAL ZNF589 MARS1 HYAL3 TMEM140 ZBTB21 GLRB C3orf80 MID1IP1 CDK5 COL8A1 ATP6V1C2 GRAMD2B HPSE ANKFN1 MUC1 SLC7A14 PIK3IP1 TFAP4 FLVCR1 ABCA1 KAT14 TRAFD1 ANO1 TGFBR3 ABI3 ACOT4 ZNF641 NCF2 SLC25A30 PLCXD1 ZNF185 GGT5 ZBTB5 CAP2 RELA ZNF773 CD38 TCF15 SPRY2 KLF4 ITGA4 SLC38A1 MT1G MVB12B FAM117B NUPR1 IFNAR2 DTNA IFI16 MIPOL1 BACC1 KLHL15 CAMKK1 ME1 NCK1 STARD13 HSH2D SPECC1 SLC39A8 SH3GL2 HK2 TUBB4A SGK1 CCL17 MFSD2A FAM163A DBI JUN LPL APOBEC3B BTG3 FERMT3 MYL9 DNPH1 KLF5 HDX AOX1 MREG MAN2B1 SPICE1 GJC1 POC1B TRPV2 PHLPP1 GALNT14 OBSCN ABHD4 NRARP TGFBR2 ADAM12 CFAP157 TGFB3 PGM2 KPLCE PLEKHH2 PFKFB3 DOK5 EGFR LGALS9C KANK3 BICDL1 QNG1 TLL1 SLCO1B3 LPXN ASNS CCDC125 FLVCR2 UNC93B1 LYZ FMO5 PLAUR TDRD7 SYT7 LGR6 PEG3 RNF24 B4GALT5 RARRES1 GPX3 RTL5 ITGAX RGS16 CRPPA EHD3 ANKRD18B P2RX7 ADAMTSL1 MLKL CCDC194 CHST6 KIFAP3 FMNL3 ADAMTS18 SEMA4A IRF9 PLK3 PSAT1 PM20D1 TAGLN NALCN RNF227 KPNA7 RELT SYNE3 ZC2HC1C DHRS7 SIK2 GATA3 PDE3A AKAP19 SIN3A SLAMF7 SPPL2A SLC31A2 PPM1H LGALS9B LPIN3 ZFP36 AIFM2 PEX11G PTHLH HTRA2 SLC6A9 SLC43A2 RNF150 CD207 RASGRF2 DKK2 LRIG1 IPMK ISG15 GNAZ TGFA HDAC9 PPM1K NTM TLR6 CNTNAP3C LIMD2 CDH24 HORMAD1 SAA1 MPV17L ADAM19 SPHK1 BCOR TRANK1 DNAJB5 ROBO1 CSMD1 CAMKK2 GXYLT2 CCDC110 ALDH1A3 SPATA31H1 CTNNAL1 MMP25 GRIP2 PHKA1 CHIC2 MAGED4B RASIP1 NENF RIPOR3 SBNO2 ZNF816 HELLS CISD1 ZNF248 CASP1 FAM174B MTMR11 NLGN4Y MTSS2 ADSS1 PATL2 ALDH1L2 IER2 SYBU TRIM47 STK10 CALCOCO2 LIMS2 SOCS1 AZIN2 CCDC146 LIMA1 PIK3CB COLEC10 AIRE DUSP10 APOB NR4A2 KLF12 NIPA1 KCNN2 C16orf95 GARS1 OPLAH NOTUM TMEM158 CETP VSIG1 SMCO2 CASP2 NIPAL4 JAK1 VWCE ADRB2 SYNGR1 IL33 FOXP1 FBLL1 RAPH1 DUSP8 EIF2AK2 CAB39 CHMP4B PLEKHA4 PLOD2 PHACTR2 FCRLA CARNS1 TMEM245 BCL2L11 ADAM8 DRP2 DDIT4L KLK10 TCAF1 PITX2 GNB5 INHBA XPC SLC16A7 LIN7B PLEKHG1 SSH1 ANKRD29 CEBPD NFATC1 LHFPL1 HDGF TMEM38A ARRDC3 NEMP1 COL21A1 HIP1R VEGFC CCL23 PNMA8A MED15 ITGAM ESRP2 ABHD10 ETV4 KAT2A DDIAS FAM107A SHF ILK MRPS24 FGR RFFL NRIP3 STAT2 RAC2 LRRC32 JAK2 PTPRR ITGA10 F2R MYCBPAP SCUBE2 CALHM2

Column: JI_2300419_Supplemental_2.xls-Sex_subset_analysis_TPM-Unnamed_1
Caption: values (available as log2, log10, or decimal) for each time point are available in **Supplemental Tables I**  Click here for additional data file
Genes (482): CALCOCO2 SLITRK4 LPXN P2RX7 KIRREL2 SMCO2 RPGR STAT2 AIFM2 FAM107A NRIP3 LGALS9C HDAC9 RHOF GAL CCDC194 MYL9 EXOC3L1 APLF FMO5 MMP25 ART3 CLCF1 ESCO2 TRPV2 GADD45G PTPRG ANKRD29 GXYLT2 MLKL FERMT3 DTNA FCRLA APOBEC3F SMPD2 SLCO1B3 CARS1 LIMS2 RASSF5 DKK2 CASP1 SLCO2A1 SEMA4A NALCN CRPPA POC1B PLEKHG1 LLGL2 CYBB PSAT1 TRANK1 NCK1 CCDC8 QNG1 STAT1 TMEM158 KCNMB1 NUPR1 GALNT14 SPICE1 BCL2L11 RNF150 LIMD2 SSH1 AOX1 AFF2 PPM1K LIN7B PFKFB3 UNC93B1 RFFL F2R TCF15 RTL5 KRT2 LYPD5 B4GALT5 GLIS2 PLEKHN1 SLC31A2 MYCBPAP IPMK GATA6 AKAP19 TAGLN TRAFD1 CASP2 ZNF57 DDIAS HYAL3 ME1 NHERF2 IRF9 TRIM47 FHL1 SYDE2 CAMKK2 IL12A BCOR VDR MFSD2A OBSCN SPRY2 PPM1H HDX EIF2AK2 GCSAM NCF4 CADM1 KLK10 SLC2A9 PTPRR TLN2 PLEKHH2 MREG FLVCR1 CCDC163 PLCXD1 KDM1B RAPH1 RGS16 KLF5 ACOT4 ZNF589 CETP UCHL1 TMEM38A CDK5 IFNAR2 HOXA5 GRIP2 RAI14 ZNF641 SLC52A3 RASGEF1B ATP6V1C2 SAA1 TDRD7 AMPD3 LACC1 FAM174B RARRES1 UAP1 FLVCR2 PDE3A MOV10 SHF COL9A2 PGM2 CABYR TLR6 BMPR1B VSIR SVIL P2RY2 GBP7 IER2 EGR4 ASNS AZIN2 SLC25A45 ADAM8 C2CD2 CYS1 NCF2 TGFBI ZNF816 ANKRD18B JAK2 SLC6A9 CHIC2 CSPG5 DOK5 ADGRF5 TMEM229B MAGED4B DUSP8 BICDL1 SH2D3A DCLK3 BACC1 MVB12B MIPOL1 ZBTB5 PM20D1 NEB CEBPD NEMP1 RNF24 DNAJB5 KIF12 KPLCE PTGES KAT14 CDH24 GATA3 FBLL1 NENF SNAPC4 OGFR FAM163A SLC7A1 SGTB NBN NOTUM PIK3CB LGR6 GGT5 TMEM140 SLC9B2 CHMP4C SPATA31H1 BTG3 LGALS9B CNTNAP3C ALDH1A3 CCDC85B CCDC125 NRARP SH3GL2 HIP1R SOX5 SBNO2 NCR3LG1 SEMA5A SLC7A14 MAN2B1 RELT EHD3 OPLAH KLHL15 SLC16A7 ZXDA ADAM19 FBXO32 VSIG1 KCNN2 NR4A2 NFATC1 SOBP CHST6 GPX3 SOCS1 OPHN1 SGK1 AIRE DNPEP ARL15 BTBD3 STARD13 KAT2A SIK2 ISG15 ANO1 LDLR CARNS1 TRPM6 TFEC RFLNA ITGA10 FCGR3A NYNRIN KIFAP3 ADSS1 MT1A PDGFB CAB39 LY75 ITGAM ZNF30 VEGFC GJC1 FRK CHMP4B KLHL21 TICAM1 HK2 ABHD10 MUC1 GNB5 NIPAL4 RHBDL3 ASXL3 FMNL3 UST RAC2 MRPS24 SLC39A8 GARS1 HELLS XPC RAB33A ALDH1L2 LRIG1 ARL5A TRPS1 RIPOR3 DUSP10 N4BP1 MT1G COL8A1 JAK1 MAL2 ADAM12 SLAMF7 ARFRP1 MPV17L PPP1R14A APBB3 PATL2 DBI CCL23 MYD88 PHACTR2 TGFBR2 SYBU LRRC32 GLRB SCUBE2 HSH2D JUN TGFB3 TDRD10 COLEC10 KANK3 ARRDC3 NIPA1 TUBB4A ANKRD37 CISD1 CR1L ZNF248 PTHLH GALNT10 CD82 C16orf95 SYT7 WNT2B RAB39B ABI3 ETV4 PHLPP1 MARS1 TGFA ZC2HC1C RASIP1 SYNE3 HDGF ADAMTSL1 LCP2 CCL17 INHBA SPHK1 SPECC1 NTM RBCK1 KPNA7 CYP27C1 APOBEC3B RELA COL14A1 HECW2 CCDC87 TRIM16 SLC9A1 COL4A2 SPPL2A CCDC110 ZNF773 STK17B KLF12 ITGAX TRIM24 SERPINI1 CAMKK1 EGFR PLK3 WARS1 CAP2 SYNGR1 C3orf80 SPTAN1 OLFM1 NLGN4Y PCK2 LYZ MTMR11 LHFPL1 RAP2A ABHD4 MID1IP1 PLAUR TCAF1 PEX11G CDKN1A CD207 GLIPR2 ATP7A S100A11 D2HGDH IFI16 HLA-DPA1 HTRA2 IL1R2 MTSS2 NAMPT RASD1 ANKFN1 FAM117B ILK LIMA1 PDCD4 TLL1 DNPH1 SIRAL2 SIN3A PEG3 MALL DDIT4L ITGA4 TGFBR3 CSMD1 DHRS7 ZBTB21 CDC42EP3 MED15 DNAAF1 PITX2 SLC43A2 GNAZ PDGFRL DRP2 PIK3IP1 AKR1C3 CYP2J2 APOB SDCBP SLC25A30 IL33R TMEM245 CCDC146 PHKA1 CD38 LPL GRAMD2B CALHM2 TFAP4 ADAMTS18 FOXP1 RASGRF2 ENPP6 MDK SLC38A1 FAM217B ROBO1 RNF227 COL21A1 PLEKHA4 HLA-DQA1 ABHD17C LPIN3 CFAP157 IL33 STK10 ABCA1 VWCE ZFP36 CTNNAL1 HPSE ADRB2 AK8 KLF4 TMEM25 HORMAD1 ERAP2 PLOD2 ZNF140 FGR ZNF185 ESRP2 WNT5A PNMA8A

Column: JI_2300419_Supplemental_4.xls-Biotype_all_TNF-regulated-Protein_coding_upregulated
Caption: discovery rate [FDR] 9.5 × 10−44” and “response to cytokine” (FDR 8.2 × 10−39) (**Supplemental Table III**)  Click here for additional data file
Genes (822): TNFSF13B FOSB IL7R TRIM14 MEOX1 NRIP1 IL18R1 RP1L1 LRG1 TRNP1 GCH1 TRIM21 TNFAIP1 CX3CL1 PDLIM4 DDX60L ZBTB10 TNFAIP3 TRIM69 RCSD1 SP110 FABP5 CXCL11 VASH2 MOBP APOL3 LHFPL2 GPR88 MMP10 DRAM1 NTN1 IDO1 IL4R IRF7 IL4I1 SELENOM SLC16A9 IKBKE TTLL6 MEAK7 SEMA7A MX2 NRP2 ARL5B EBI3 MDGA1 CSRP2 CCDC184 BCL2A1 STX11 ALS2CL HBEGF EPHB1 JAG1 IFIT5 TCIM SLC15A3 OSBPL3 RASGRP1 PHF11 IFI27 OR2I1 PPARA LTB IER5 GSAP DCBLD2 CDH2 ATP10A CTSH NEURL3 DCLK1 OAS1 MYOM3 ARNT2 NFKB1 SCARF1 PHLDA1 CD47 STAP2 NAV2 IL18BP PLD2 ANKRD55 CNKSR3 SHB ALOX5AP PSME1 POU2F2 WWC1 IL2RG JDP2 NMI SHROOM4 RND1 TMEM63B PRDM8 HIVEP3 HEPACAM ARHGAP28 BST2 ZNF710 ITGB8 KLF6 TLR5 ATP2B4 SSTR2 SEMA3D FNDC4 KLHL6 COLGALT1 PDE5A LIPG SP100 ANGPT2 PLA2G5 IFIT3 OAS3 CXCL16 WTAP SAMHD1 TMIE PIK3C2B EVA1C CEACAM1 CLEC1A SIK1 BCL6B RTP4 HAPLN3 TNF C6orf132 BTC BTN3A2 TYMP CSRNP1 IL34 C6orf58 PLAT P2RY6 POGK ATF3 N4BP2L1 EPSTI1 TYK2 TAP2 TNFSF15 KIF21B NIN A4GALT HERC5 GBP3 TNFRSF9 NUAK2 IL15 CHST2 RNF19B KLRD1 CCL20 COL6A6 HAS2 PAPPA PPP1R15B NABP1 TIFA TENT5A CYB5A CTSE PRRG4 RELB PANX1 IL2RA SESN2 RIPK4 RHBDF2 IFI6 SLC30A7 TLR2 PDGFRA HAAO BST1 ARID5A MARCHF3 DDIT4 SLC41A2 OAS2 TENT5B DAPK2 FAM177B LGALS9 TAPBPL RCAN1 RELL1 CITED4 NOTCH2 ACHE SECTM1 CRYBG1 HSD11B1 MARCKS TAP1 TNC CXCL3 S100A3 PSMB10 CLDN1 AP5Z1 SYTL3 CLIP2 ARRB1 LGALS3BP PTGS2 NFKB2 N4BP3 ATP13A3 IFI35 TPBGL CSF2 LST1 BBC3 FOS MLLT6 ADM2 SYNGR3 BCL3 RHBDL2 RBM38 DDX60 TCF7 C2CD4A ARMC9 TPST1 ICAM1 HRH1 UPP1 PSTPIP2 RAB7B TOMM34 APOL6 ALOXE3 SLCO4A1 MFSD12 MAMDC2 SLCO3A1 CYP27B1 PTAFR BDKRB1 RAPGEF5 TIPE3 VNN1 TAB2 CD83 HIPK2 SLC25A37 ISG20 PITPNC1 IL6ST MYO1B QPCT PIM1 NHSL1 SLC26A9 PKP1 PRCP ESM1 APOL1 TNIP1 G0S2 IL3RA HMOX1 MT1M FXYD6 ATP2B1 LPAR5 DPF3 PTPRK SGPP2 SELE SUSD6 CFLAR CCL5 SLFN5 TAF4B ZNF670 DOC2B CLDN5 TBC1D10A C1QTNF1 SLC25A28 S1PR2 CDK6 CERS4 MFHAS1 TANK FCGR2A C1R LY6E EGR1 SAMD9L NFATC2 TGFB2 RNF121 PARP12 DHX58 B3GNT5 GRIN3A CYP1A2 PDE9A ANKRD33B ICOSLG C3 ARHGAP31 DENND2D CNOT12 OLR1 DNAJA1 IL21R ZNFX1 SDC4 ITPKC RBM47 CXCL10 GYPC CMPK2 SLC7A5 F2RL3 SLC6A4 PINLYP SAV1 PARP10 COL4A1 TNN HELZ2 NUB1 HMCN2 USP24 MSC ABTB2 DAPP1 NCOA7 SLAMF8 BTG2 PARP9 GBP5 ADAR PTPRH LRCH1 RRAD MCHR1 CCR10 MBP SAMD14 OASL JAK3 SHFL ADGRG1 PSMB9 PLEK2 PDE4B CD40 BATF3 SERPINE2 HMGA2 CGAS LTA C2CD4B CNTNAP1 OLFM2 ETS1 FSTL3 PHLDA2 SOX7 CBLN3 OTUD4 PRICKLE3 PCSK1 TRIM22 ADD3 PLA1A B4GALT1 RIN2 IL23A NFKBIA HAPLN1 GALNT4 FAM110A SMAD3 PSME2 RALA GNGT2 TACR1 IL1A CD74 KDM7A SLC7A2 NCEH1 PKD1L1 GRIP1 ANGPTL4 NFKBIE TMEM154 ZNF267 FOXF1 CFAP161 PAPLN ETV7 BTN3A1 GPR143 ZC3H7B FMNL1 NAV3 POPDC2 CHRNB1 HIC1 IFIT1 ANKLE2 ULBP1 EGFLAM TNS3 SNN IL12RB1 MOB3C SOX17 CYP7B1 TMEM52B MMP9 IFI44L ANO9 FBXO6 LYPD6 TSPAN33 SMOX PLK2 TLR3 BTN3A3 FZD6 PSMB8 SDK1 NFKBIB SLC37A1 RSAD2 IRF1 EPOP BTN2A2 MAPKBP1 C11orf96 FOSL1 NKX3-1 CXCL5 SH3BP5 INSIG1 SHROOM2 NPTX1 TNFRSF11B MMEL1 RASSF2 MTSS1 EHD1 UBE2L6 HERC6 IFI44 IRAK2 PNRC1 KIAA1755 AK4 ZC3H12A CIMAP1B CLIC2 TMEM217 HOXB9 L3MBTL4 GGH HEY1 TRIB3 RDH10 IL1B SLC2A6 LAMB3 BASP1 DENND11 NIBAN1 B2M CCRL2 CTHRC1 STAT5A TMCC2 PDZD2 SLC12A7 TNFRSF14 IL15RA WIPF3 IL16 ZFP36L1 PLAAT4 TNIP2 PIK3CD KCND1 PLSCR1 CA8 WHRN ELOVL7 BIRC2 CSF3 MAP2K3 CLEC4E MYB LIF PDCD1LG2 ABCG1 PRXL2B PMAIP1 PAPPA2 P2RY1 LAMC2 VEGFA DTX3L DGAT2 SLC12A2 LOC102723996 KIF17 RFTN1 NFKBIZ TMEM51 NOD2 MT2A SP6 CTSS DENND2B MSX1 REL EFNB1 CASZ1 SQSTM1 CXCL8 SEMA3A KCNK1 JAM2 SGPL1 CEMIP ANGPTL1 HLA-A MAFF NLRC5 SRSF12 TIMP3 SLC41A1 DUSP6 BAMBI TLE3 STC2 KCNN4 SQOR PABPC5 HIVEP1 SIGLEC14 IL18 CDKN2B GPR137 RADIL DUSP5 TRIB1 TUBB2A F3 PLA2G4C MAP3K8 LYPD6B AGO2 IFIH1 ZNF71 RIPK2 TMEM120A ID1 CREB3L1 ACSL3 BCL9L APBA3 LAP3 EGR3 FRMD6 BDKRB2 TRIP10 CYTH1 MMP19 P2RX4 ACKR1 WDR48 CA13 STRA6 CXCR4 PGLYRP4 TNFSF4 BIRC3 LONRF1 ZC3H12C HHIPL1 CD70 LAMP3 MTMR7 CCN4 KIAA1217 TMOD1 DCUN1D3 DSP CXCL2 COXFA4L3 IRF2 CCL8 PLPP3 CDH22 CFB CLEC2D KDM6B CDON TNFAIP6 PXDN RASGRP3 MMP12 FOXC2 TTC39A CCR4 SH3RF3 HOXA4 F2RL1 FAM167A FRMD8 ANKRD53 TNFRSF10B NUDT4 GPR37L1 GCKR STAT6 STARD10 ZFPM2 EFNA1 KLF3 RNF213 UGCG CNDP2 JUNB ELL2 SLC7A11 SRGAP1 NINJ1 PLLP STX1B IL1R1 RLBP1 RHEBL1 KLF7 RUNX1 TAPBP PDE2A TNFRSF4 SLCO5A1 LAD1 HSPA12A CXCL6 CBX4 ARHGAP26 ICAM5 MX1 GPR141 OPTN MT1E IFNGR1 ARHGEF40 RAB3IP GRPEL2 AUTS2 ZMYND15 IL32 TRAF1 DHRS3 PRKCD TBXA2R ITGAV CSF2RB PML SAMD9 IL27RA BPGM ST6GAL1 OCIAD2 SERPINB2 SUSD5 CXCL1 RIGI ZSWIM4 PRRX1 CXCL9 SPRY4 LRRC49 UNC13A TUBB2B ARHGAP22 GRINA LOC102724428 ZBTB46 GPR68 ZFHX2 S1PR1 GBP4 RHOG KDR CSF1 MOCOS IL18RAP ACKR3 USP12 SH3TC1 IER3 UBE2E2 MYO10 ERAP1 TNFSF18 USP54 ADAMTS9 GBP1 CHAC1 SERTAD2 TNFRSF19 LRFN5 VCAM1 VGLL4 CCL7 PLA2G4A NR4A3 NRCAM PLAU TNFAIP8 SPAG9 C3orf52 ZNF469 CYB5R2 STING1 EXOC3L4 NR4A1 HLA-C SEMA3C HIVEP2 SLC8A3 XAF1 SHISAL1 BATF2 RNF207 ACSL5 IFNGR2 HLA-F ATP1B1 COL27A1 LURAP1L STK4 GDPD5 IL6 MGLL NLRP3 CCDC102A MT1X PDZRN3 C1S APOBEC3G CYLD SERPIND1 BMP2 APOL2 LCN2 TLR7 THAP2 TRABD2B CCL4 FABP4 HLA-B PTX3 LSR DNAH5 PCDH12 CCIN GMFG MYLK PPP1R15A HAS3 USP18 EPHB2 GCNT4 CD69 CPAMD8 BMAL2 TNFSF10 DNER SAT1 ZNF697 IFIT2 GFPT2 YPEL2 GEM DOCK10 GRIN2D BHLHE40 NOCT FGF18 IFITM1 SYNJ2 CTSK LUM DTX4 ENKUR OXER1 SEC14L2 HSPB8 ATP2C2 TNFAIP2 CDC14A PPP1R18 ADAMTS4 THSD4 CCL2 TNIP3 TFAP2A ZHX2 CD44 PARP14 HELB

Column: JI_2300419_Supplemental_4.xls-Biotype_all_TNF-regulated-Unnamed_1
Caption: discovery rate [FDR] 9.5 × 10−44” and “response to cytokine” (FDR 8.2 × 10−39) (**Supplemental Table III**)  Click here for additional data file
Genes (820): PAPLN IL23A C2CD4A PRCP PSMB9 PITPNC1 OAS1 BASP1 IRF7 PDE9A USP12 HIVEP2 LRG1 ADM2 BPGM JUNB PCSK1 SCARF1 TAP1 SQSTM1 CFAP161 TMEM120A TRIB1 ZNF469 LY6E SEC14L2 LONRF1 BCL3 MT1M ADAMTS9 PARP14 HOXB9 RLBP1 GMFG DNAJA1 IFI35 PHF11 IL2RA NABP1 NUAK2 SUSD5 EPHB2 MX2 PTPRK PMAIP1 SLC37A1 ZNFX1 PLSCR1 IL1B ISG20 CXCL9 SPAG9 SHROOM2 GDPD5 ARHGAP28 GBP1 ELL2 WWC1 CREB3L1 NFKBIA MARCHF3 CDH2 CXCL5 CD44 BTN3A2 ATP10A CLEC4E SLC16A9 ACSL3 CTHRC1 COL4A1 SH3RF3 STX1B FAM110A PHLDA1 KDR RSAD2 HRH1 CDKN2B NRCAM COXFA4L3 SMOX IL15RA NR4A1 PRXL2B KCNK1 F2RL3 BDKRB2 QPCT EHD1 ZHX2 SLC41A2 A4GALT RCSD1 IL1A WHRN BDKRB1 GPR143 GSAP TIPE3 IDO1 MAPKBP1 CD74 TAP2 PRKCD ARRB1 SP6 UBE2E2 TSPAN33 ANGPTL4 PPP1R15A TRNP1 NLRC5 NTN1 DENND2B NLRP3 SLCO5A1 BAMBI FXYD6 ARNT2 COL6A6 RAB7B CSRNP1 UBE2L6 APOBEC3G G0S2 MYLK DRAM1 UPP1 OAS2 SLC12A7 SLC41A1 CYLD CHRNB1 CCL5 TNFRSF19 LSR CA13 TNIP2 PTGS2 PLD2 UGCG ELOVL7 PDE5A PABPC5 S100A3 CCR4 RNF121 PRDM8 SLFN5 TOMM34 HOXA4 RAPGEF5 TNFSF18 SLC7A5 TENT5A RCAN1 ANKRD53 CYP7B1 NKX3-1 PANX1 KLF7 TTLL6 P2RY1 CCL2 TNFRSF9 CSRP2 PSTPIP2 CFLAR FOS MAMDC2 RNF19B ZSWIM4 EBI3 MTSS1 CIMAP1B CTSK HERC6 PNRC1 SERPINE2 ERAP1 DHRS3 NAV3 CLEC2D PRRG4 USP18 MX1 PIM1 TLR5 PSMB8 C6orf58 TLR7 USP24 ATP13A3 MEOX1 FABP5 KLF3 IL32 GPR137 EPSTI1 PSME1 PKD1L1 CASZ1 ADAR IFIT3 TMEM217 APOL2 GRINA SAMD9 DDIT4 RASSF2 GBP3 MMEL1 SLC8A3 PDGFRA MOB3C JAK3 IL12RB1 SIK1 ADGRG1 DTX4 ARHGAP26 OASL CFB ANGPTL1 STARD10 TAF4B SUSD6 BHLHE40 PPP1R15B SDK1 BIRC3 RADIL TPST1 TRIM21 C1QTNF1 TFAP2A ZBTB46 CCL8 GRPEL2 MARCKS ZNF71 RIGI CD47 HMCN2 GPR37L1 HSPA12A DSP CX3CL1 DNAH5 IFIT5 ZFPM2 TNC SYNJ2 AGO2 RELL1 MYO1B SOX17 PML TGFB2 JAG1 RP1L1 PDE4B MYO10 PLA1A LYPD6 TLR3 STAT6 IFIT2 GEM CLIC2 EFNB1 DCLK1 HAPLN1 HIVEP1 KCNN4 MAP3K8 ETV7 CPAMD8 PLAAT4 TRIM69 RUNX1 RBM47 LAMP3 EGFLAM KIAA1217 ZNF710 CBX4 IL18RAP TNFAIP6 MFHAS1 CCRL2 GBP4 NOCT RAB3IP NPTX1 LIF ANKLE2 ARHGAP31 NFKBIE GPR141 ZFP36L1 RHEBL1 SGPL1 TYK2 BCL9L ADAMTS4 ABTB2 CD69 MT1X DTX3L KIF21B ALS2CL ALOXE3 TMEM63B IKBKE CDC14A STAP2 IL15 ZC3H7B BTC PDZRN3 DOCK10 SGPP2 ALOX5AP NFKB2 DGAT2 MEAK7 MCHR1 CCR10 KLRD1 MT1E SAMD14 CEACAM1 BCL2A1 SOX7 DCBLD2 MSC CYP1A2 ZC3H12A IL18 SELENOM THAP2 TTC39A HLA-B SECTM1 F3 SEMA7A TPBGL BTG2 STRA6 KLHL6 ATP2B4 LTB NFATC2 TAB2 STING1 SPRY4 PTX3 IFIT1 YPEL2 KCND1 TBXA2R VEGFA TMOD1 RHBDL2 FSTL3 FAM177B WTAP BST1 SAT1 CCDC184 TAPBP WIPF3 DCUN1D3 TIMP3 PSME2 IL6ST STK4 ZC3H12C TNFAIP8 DUSP5 SHB SHROOM4 SLC25A28 CCL20 HIVEP3 SLC2A6 CXCR4 MOBP BATF3 PAPPA MMP10 PXDN SHFL SLC25A37 PARP12 HIPK2 RBM38 PPARA LHFPL2 TNFAIP3 TNFSF13B CDON IL21R IRAK2 S1PR1 LAMB3 TRIP10 IRF1 C11orf96 S1PR2 MBP CTSH SLC26A9 RELB PLK2 PLPP3 JAM2 PLA2G5 HIC1 GBP5 IRF2 FAM167A LIPG MFSD12 TNIP1 UNC13A FRMD6 HMGA2 OAS3 PGLYRP4 HMOX1 POGK IL3RA IL27RA BST2 PLA2G4C HELB CLEC1A CLIP2 CTSE AUTS2 TMEM52B SHISAL1 ZNF267 L3MBTL4 CSF2 ENKUR CXCL10 SLC6A4 APBA3 CITED4 RFTN1 ICAM1 RHBDF2 OXER1 PDCD1LG2 SAMHD1 N4BP3 SNN CXCL1 TMEM51 ITPKC NCOA7 LCN2 GRIP1 FOXC2 IFI27 KDM7A ACKR3 DOC2B LRRC49 PTAFR TMCC2 LGALS3BP IFI44L DAPK2 HAS2 HSD11B1 FRMD8 GRIN3A NMI OTUD4 AK4 HLA-F GCKR SEMA3A CLDN1 SEMA3D GNGT2 PTPRH OR2I1 SAV1 TNFAIP1 IFIH1 NCEH1 RHOG CD70 PCDH12 NINJ1 TANK CHST2 FOSB ACKR1 ICAM5 C3 SLC12A2 IFITM1 ACSL5 MLLT6 SYTL3 KDM6B APOL1 B2M POPDC2 IL1R1 TNIP3 PARP9 ARL5B EPOP N4BP2L1 GCH1 HELZ2 CSF1 RNF207 CRYBG1 SDC4 TNFRSF10B VASH2 HERC5 TACR1 ANKRD55 EXOC3L4 LUM NUDT4 RIPK2 SH3BP5 NUB1 ICOSLG DDX60L HLA-C HEPACAM OSBPL3 PKP1 SMAD3 MGLL SEMA3C GALNT4 CXCL2 NRIP1 FBXO6 CCIN ANO9 SYNGR3 TNFSF10 AP5Z1 MOCOS BATF2 NRP2 IFI6 TCF7 ZBTB10 GGH SLCO4A1 PRICKLE3 DPF3 CTSS ABCG1 BMAL2 TRIB3 TNS3 ARMC9 INSIG1 CYB5R2 PHLDA2 MAP2K3 DUSP6 HAPLN3 PLAT SRGAP1 ARHGAP22 SLC7A2 APOL6 FABP4 CYTH1 IL6 ZMYND15 STC2 FNDC4 EVA1C PLEK2 FOSL1 CCL7 BTN2A2 SQOR SERTAD2 TAPBPL MTMR7 FMNL1 CNOT12 TRIM22 ZFHX2 COL27A1 CCN4 BMP2 ANKRD33B MYOM3 DENND11 NFKB1 REL MDGA1 ARHGEF40 RASGRP3 CERS4 BBC3 GPR88 FOXF1 CMPK2 HHIPL1 RND1 CSF2RB C2CD4B MAFF TRAF1 CNTNAP1 SLAMF8 ATP2B1 SERPIND1 B4GALT1 IER3 SESN2 SAMD9L IFI44 SOD2 IL4I1 GRIN2D RDH10 TNFSF15 CXCL3 TMEM154 SIGLEC14 NOTCH2 FGF18 CEMIP KIAA1755 LAMC2 PAPPA2 IFNGR1 C3orf52 NOD2 GCNT4 HEY1 PIK3C2B XAF1 VGLL4 TBC1D10A CCDC102A CDH22 PSMB10 POU2F2 ITGB8 LTA LST1 BTN3A1 ACHE TUBB2B MSX1 STX11 RALA MMP9 LPAR5 CXCL16 IL2RG ARID5A TUBB2A TIFA ANGPT2 OLR1 CHAC1 SP110 ZNF670 CSF3 MMP12 C6orf132 HAAO ESM1 USP54 OCIAD2 BCL6B THSD4 CA8 PLAU TRABD2B NR4A3 STAT5A TNN RTP4 CXCL6 TNF DAPP1 BIRC2 IL16 KLF6 CYP27B1 HLA-A COLGALT1 ITGAV IL18R1 NAV2 CCL4 LAD1 NIBAN1 CLDN5 SLC7A11 CD83 ATP1B1 BTN3A3 TNFRSF14 PLA2G4A ATP2C2 NFKBIB TNFRSF4 RASGRP1 SH3TC1 SP100 IER5 KIF17 CYB5A CD40 C1R PPP1R18 OPTN SLC15A3 P2RX4 CXCL8 IL34 RIN2 IL18BP TCIM LURAP1L HBEGF APOL3 LYPD6B PRRX1 MMP19 SERPINB2 IL7R SLCO3A1 TRIM14 CGAS NFKBIZ HSPB8 SSTR2 LRCH1 FCGR2A VCAM1 EGR1 EFNA1 ULBP1 LGALS9 GYPC LAP3 NEURL3 IFNGR2 NIN NHSL1 F2RL1 TYMP ST6GAL1 EPHB1 CXCL11 TLE3 TNFAIP2 JDP2 CNKSR3 MT2A PDE2A DENND2D PINLYP DDX60 ZNF697 PDLIM4 OLFM2 FZD6 ATF3 TNFSF4 PDZD2 TLR2 B3GNT5 CDK6 HAS3 GFPT2 CBLN3 PARP10 P2RY6 C1S DNER MYB RIPK4 RNF213 WDR48 GPR68 TNFRSF11B CNDP2 EGR3 RRAD PIK3CD DHX58 PLLP TENT5B ETS1 ADD3 IL4R SLC30A7 SELE LRFN5 SRSF12 VNN1 TMIE

Column: JI_2300419_Supplemental_4.xls-Biotype_all_TNF-regulated-Protein_coding_downregulated
Caption: discovery rate [FDR] 9.5 × 10−44” and “response to cytokine” (FDR 8.2 × 10−39) (**Supplemental Table III**)  Click here for additional data file
Genes (194): CGREF1 MFSD6 AP3M2 ZHX3 KCTD12 PLXDC2 COL3A1 C1orf226 TRAM2 PITPNM3 ZSWIM5 CLEC3B HRCT1 FBLN5 ATP8A1 TNS2 RAMP2 LMCD1 PRICKLE1 ENDOD1 RNF166 NAP1L3 GPR155 FBLN2 ZNF365 MN1 AHNAK2 BEX1 RXFP1 HOXA10 KRT18 SNX18 SNCA SLC7A8 ERP27 RAB30 CNR1 ABCA8 KLF8 MRAP2 SELENOP TNFRSF10D ERCC6 LTBP1 SEMA3F MS4A2 PLCD3 KCNC4 CCDC68 PRR15 GFOD1 NEGR1 SHROOM3 LPCAT4 LRRC70 HOXA11 BMPER NOS1AP MGP BTK COL23A1 SGCD GNAI1 SEMA6D NUDT6 HMGN5 SLC40A1 SCN1B KLF15 ZNF792 ATP2A3 CD302 MYRIP ITPR1 MEST SPRY1 SORBS2 TSPAN2 TMEM65 RTL10 EPS8 CD34 TC2N UAP1L1 KLHL13 OGDHL NR2F2 PDGFRB MAP2 CITED2 MEF2C DNAJB4 VIPR1 SDC2 GCNT1 NFIA MPP7 SULT1E1 ITGB4 PCDH10 LONRF3 PRKACB GUCY1A1 ID1 NPTXR ABCG4 MAOA CNN1 STON1 SCN8A FGFRL1 CALHM5 LYPD1 LMO7 FAT4 AQP3 LMO2 EBF3 ARHGEF28 LRP8 CKB THRB ATG9B ABCB1 MBOAT1 DENND5B HLTF LPCAT2 MTCL1 PROM1 SPEG ST8SIA4 HOXA9 CNTNAP3 BDNF TOX POF1B GSTM2 FRAS1 ARID5B RERG SLC27A3 SORBS1 CMKLR1 CCDC3 GRAMD1B PLXNA4 PDGFD OSBPL10 PRELP CPA4 DIPK2A MAMLD1 ZNF395 FRY NOS3 PCDH7 NUAK1 DCBLD1 TMEM37 SPAAR TPD52 ALDH1A1 RND3 TMEM144 ABCG2 SHE HMCN1 CLEC12B CFH TMEM170B ENO2 CALCRL PYROXD2 TMTC1 ARHGAP44 HOXA6 ANOS1 ZCCHC24 ARL4C PLEKHA7 CLEC14A MMRN1 MAP1A TUBA4A DHH ZNF521 ARHGAP18 STYK1 PALMD RGS4 EDIL3 HOXD8 ZBTB18

Column: JI_2300419_Supplemental_4.xls-Biotype_all_TNF-regulated-Unnamed_14
Caption: discovery rate [FDR] 9.5 × 10−44” and “response to cytokine” (FDR 8.2 × 10−39) (**Supplemental Table III**)  Click here for additional data file
Genes (193): ZBTB18 UAP1L1 SLC7A8 SORBS2 LRRC70 HOXA6 BDNF HMGN5 LONRF3 ZCCHC24 TRAM2 ABCG4 SHROOM3 SLC40A1 CMKLR1 ALDH1A1 CNR1 MFSD6 HOXA11 RND3 ATG9B PLEKHA7 ATP2A3 BTK DNAJB4 CALHM5 TMTC1 MEST MBOAT1 GNAI1 MAP1A MS4A2 FRAS1 POF1B COL23A1 ST8SIA4 NOS1AP SNCA KCTD12 ENDOD1 SNX18 ZNF365 HLTF TOX KLF15 NUAK1 NAP1L3 CGREF1 STYK1 DHH ZNF792 MN1 CNN1 DIPK2A SEMA6D BEX1 HMCN1 RERG EBF3 GCNT1 NUDT6 CKB ANOS1 MYRIP FAT4 GUCY1A1 CD302 PLXDC2 MTCL1 ARHGAP44 LTBP1 CLEC14A PCDH10 GPR155 RGS4 KLF8 FBLN2 FRY PDGFRB LMO2 LPCAT4 C1orf226 SCN8A TNS2 LMO7 RTL10 ARHGAP18 KCNC4 PDGFD ARL4C ZNF395 TMEM65 HOXD8 ZNF521 LYPD1 ABCA8 PRR15 ENO2 CALCRL DENND5B SORBS1 MPP7 SDC2 OGDHL HRCT1 MAOA ATP8A1 MMRN1 CITED2 FBLN5 HOXA10 DCBLD1 SGCD NPTXR TNFRSF10D RAMP2 CLEC3B TMEM37 SPEG SLC27A3 PROM1 ITGB4 PITPNM3 CNTNAP3 NEGR1 SPRY1 CCDC3 ABCB1 CLEC12B NOS3 TC2N SULT1E1 SHE CD34 LMCD1 KRT18 TMEM170B BMPER PLXNA4 RNF166 PALMD NFIA RXFP1 GFOD1 HOXA9 ARID5B TSPAN2 SEMA3F PLCD3 ERCC6 AHNAK2 ABCG2 MAP2 TPD52 ZHX3 CCDC68 THRB VIPR1 MEF2C STON1 SELENOP ZSWIM5 PCDH7 AQP3 SPAAR GSTM2 FGFRL1 MAMLD1 PYROXD2 ARHGEF28 COL3A1 PRKACB GRAMD1B RAB30 PRICKLE1 MRAP2 LRP8 EDIL3 SCN1B EPS8 CFH AP3M2 MGP NR2F2 ERP27 LPCAT2 CPA4 TUBA4A TMEM144 OSBPL10 KLHL13 ITPR1 PRELP

Column: JI_2300419_Supplemental_4.xls-Baseline_sex_differences-ID; JI_2300419_Supplemental_4.xls-Baseline_sex_differences-Gene_name
Caption: discovery rate [FDR] 9.5 × 10−44” and “response to cytokine” (FDR 8.2 × 10−39) (**Supplemental Table III**)  Click here for additional data file
Genes (89): PITPNM3 USP9Y KDM5D ACSS1 ABCA1 MS4A6A OR2I1 SAPCD2 GPNMB KLHL24 A2M CSGALNACT1 GASK1A SPP1 THSD7A CREBRF PKHD1L1 PKP2 FAXDC2 LMNB2 PDK4 RPS4Y1 EIF1AY ZNF185 CCL22 MS4A2 CSMD1 ZSCAN31 ACSM3 POLD1 DEPP1 GPAT2 APCDD1L CBLN3 RIMS4 MMP12 ADRB2 PLEC UTY SGIP1 NLGN4Y IL27RA CYSLTR2 TCP11L2 SMTN AKR1C1 CDT1 PHLDA2 ANO1 PLCXD3 LPL IL33 FST RAB3C TUBB4B PDZK1IP1 DDX3Y ABCA9 SEPTIN4 PLLP ZFY CDH2 TUBB6 TNFSF18 SEMA3G OLFML2A LIMCH1 TNFSF10 PKMYT1 GXYLT2 ADGRF5 CHI3L1 PLXDC2 OLFM4 ABCA8 TFPI ABCA6 TDRD6 AKR1C3 PTCHD4 FOSB NALF2 ANGPT2 PHGDH DOHH NCLN PLCB2 DKK1 SESN3

Column: JI_2300419_Supplemental_4.xls-Interferon_related_expression-Unnamed_0
Caption: discovery rate [FDR] 9.5 × 10−44” and “response to cytokine” (FDR 8.2 × 10−39) (**Supplemental Table III**)  Click here for additional data file
Genes (28): IFNW1 IFNA2 IFNA5 IFNA4 IFNA10 IFNA13 IFNGR2 IFNE IFNLR1 IL10RB IFNL3 IFNAR2 IFNA21 IFNL4 IFNL2 IFNA1 IFNA7 IFNA17 IFNA14 IFNA6 IFNL1 IFNB1 IFNA16 IFNK IFNA8 IFNAR1 IFNGR1 IFNG

Column: JI_2300419_Supplemental_4.xls-PubMed_Tan_Turquoise_Module-A_Tan_module_genes
Caption: discovery rate [FDR] 9.5 × 10−44” and “response to cytokine” (FDR 8.2 × 10−39) (**Supplemental Table III**)  Click here for additional data file
Genes (63): HERC6 PCDH12 CCL8 BST2 TNFSF13B TRIM22 BATF2 TLR3 IFI44L SAMD9 PLSCR1 RSAD2 GGH USP18 LAMP3 IFITM1 GPR143 MX2 RNF213 OAS3 IFIT1 MX1 CTSH TRIM14 IFI27 SLC12A2 IFI6 MOCOS CHRNB1 OAS2 MOBP CSF3 GMFG KIF17 ANKRD53 CTSK SECTM1 PLAAT4 PLA2G4C KDR LCN2 PARP9 UBE2L6 EPSTI1 IFIT3 CCR10 TRIM69 LAP3 SAMHD1 PLA2G5 CMPK2 CNTNAP1 OAS1 HHIPL1 OASL MCHR1 BTC POU2F2 LY6E LGALS3BP HERC5 RP1L1 IFI44

Column: JI_2300419_Supplemental_4.xls-PubMed_Tan_Turquoise_Module-B_Turquoise_module_genes
Caption: discovery rate [FDR] 9.5 × 10−44” and “response to cytokine” (FDR 8.2 × 10−39) (**Supplemental Table III**)  Click here for additional data file
Genes (56): C1S LGALS9 HMCN2 DDX60L FBXO6 TNFSF4 IDO1 NMI ATP10A TAPBPL BTN3A2 PSMB8 ARRB1 CFB CIMAP1B ARHGAP26 ARNT2 CD74 IFI35 IL12RB1 MYO1B APOBEC3G KLHL6 IL16 C6orf58 ALOX5AP RTP4 SEMA3D MMP12 TNFSF15 DCBLD2 CXCL11 CXCR4 GDPD5 IFIT2 PGLYRP4 XAF1 LUM SYTL3 C1R OSBPL3 KIAA1217 DTX4 APOL1 PABPC5 TNFSF18 CBLN3 TNFRSF4 BTN3A3 CXCL10 CXCL9 GBP5 IFIT5 FXYD6 DDX60 SP110
